Paper: PMC9575772
Gene lists read by software from the paper's tables and supplementary files (Rummagene). Names were converted to human gene symbols, whatever the organism studied; row order is not kept.

Column: medi-101-e31078.nxml--Molecule
Caption: ChIP-seq datasets with 3 or more FTD risk locus overlaps are reported in Table **1**  Intersection between FTD risk loci and top overlapping transcriptional regulatorsZNF525KDM5CCHD1PGRTRIM28
Genes (5): CHD1, KDM5C, PGR, TRIM28, ZNF525
